Paper: PMC9119958
Gene lists read by software from the paper's tables and supplementary files (Rummagene). Names were converted to human gene symbols, whatever the organism studied; row order is not kept.

Column: main.nxml--Stream
Caption: classification performances were on both the majority and minority classes, defined by (13). (13)G−Mean=Sensitivity×Specificity **Table 8**  Performance of HT on ST1 to ST6ST1ST2ST3ST4ST5ST6
Genes (5): CD82, CRYBG1, DENND2B, MMP11, SDCBP
